Paper: PMC10806268 (part 47 of 167)
Source: Rummagene, which extracts columns of genes from supplementary tables. Genes are given as human symbols even where the study used another organism, and not in the table's order.

Column: mmc5.xlsx-h_all_v2022_1_Hs_symbols-Unnamed_130
Genes (1472): AACS, AADAT, ABCA1, ABCC1, ABCD1, ABCE1, ABCG5, ABCG8, ABHD16A, ABHD5, ABL1, ACAA1, ACAA2, ACADSB, ACADVL, ACAN, ACHE, ACKR2, ACSM3, ACTB, ACTC1, ACTG1, ACTG2, ACTL6B, ACTN1, ACTN2, ACTN3, ACVR2A, ACVR2B, ACY1, ADAM2, ADAMTS8, ADCY4, ADCY7, ADCYAP1, ADH4, ADIG, ADIPOQ, ADRA1A, ADRA2A, ADRA2B, ADRB2, AGBL5, AGK, AK4, AKNA, AKR7A2, AKT1, AKT3, ALDH6A1, ALKBH1, AMBRA1, AMELX, AMHR2, AMZ1, ANAPC11, ANK3, ANKRD33, ANO7, ANXA1, ANXA3, ANXA5, AOC1, AP2A2, APAF1, APBB2, APEX1, APLN, APOA1, APOA2, APOA5, APOBEC1, APOBEC3D, APOC3, APOE, APOF, APP, APTX, AQP1, ARC, ARF6, ARFGAP3, ARFIP1, ARHGAP35, ARHGAP40, ARHGEF1, ARHGEF15, ARK2N, ARL8B, ARNT2, ARV1, ASAH1, ASCL1, ASH1L, ASPM, ATF6B, ATG12, ATG4A, ATM, ATOH7, ATOH8, ATP11B, ATP13A2, ATP1B2, ATP2A1, ATP2C1, ATP5F1B, ATP5MGL, ATP5MK, ATP6AP1, ATP6V0D1, ATP6V1B1, ATP6V1D, ATP6V1E1, ATP6V1G3, ATP7A, ATP7B, ATR, ATXN2, ATXN3L, AVPR1B, AVPR2, AZIN1, BAIAP2L1, BAK1, BANF1, BARD1, BATF2, BAX, BCAN, BCAR1, BCHE, BCL10, BCL11B, BCL6, BCS1L, BDKRB1, BDNF, BECN1, BGLAP, BICD1, BIN1, BIRC2, BIRC5, BLOC1S4, BLOC1S6, BMPR1A, BMPR2, BORA, BORCS5, BPNT1, BRAF, BRCA1, BRCC3, BRMS1, BTK, BUB1B, C10orf90, C1QTNF12, C1QTNF3, C20orf173, C2CD4B, C2CD5, C3, C3AR1, C5AR2, CABP1, CABP7, CACNB3, CACNG7, CADPS, CALB1, CALM3, CALR3, CAMK1G, CAMK2D, CAND1, CAPN10, CAPRIN2, CAPZA1, CARD9, CARMIL2, CARS2, CASP3, CASP6, CASP9, CASR, CAST, CATSPER1, CATSPER3, CAV3, CAVIN1, CBLC, CBX3, CCDC13, CCDC39, CCDC69, CCL1, CCL2, CCL24, CCL3L3, CCNB1, CCNE2, CCNK, CCNQ, CCT8, CCT8L2, CD109, CD177, CD1D, CD244, CD300A, CD33, CD36, CD3D, CD46, CD99L2, CDC16, CDC20B, CDC26, CDC27, CDC37, CDC42, CDCA5, CDCA8, CDH22, CDH23, CDHR2, CDHR3, CDIN1, CDK16, CDK19, CEACAM1, CELA1, CENPS, CENPX, CEP55, CEP97, CERK, CFAP126, CFAP206, CFAP410, CFAP45, CFAP65, CFB, CFH, CHAMP1, CHCHD7, CHD5, CHD6, CHEK1, CHEK2, CHML, CHMP4B, CHMP7, CHP1, CHRM3, CHRM5, CHRNA1, CHRNA2, CHRNA7, CHST11, CHST14, CHST9, CIMIP2B, CKMT1B, CLCC1, CLCN2, CLDN12, CLDN18, CLEC6A, CLEC7A, CLIC4, CLIP3, CLN3, CLN5, CLPTM1, CLPTM1L, CNGA2, CNGA4, CNKSR3, CNOT1, CNTN1, CNTN2, CNTN4, COBL, COG2, COL1A2, COL4A1, COL4A2, COL4A6, COL5A1, COL6A3, CORO1A, CORO7, COX6A2, CPB2, CPD, CPE, CPLANE2, CPSF6, CRAT, CREB1, CREBL2, CRK, CRNN, CRY1, CRYAB, CSF1, CSGALNACT2, CSNK1D, CSRP1, CST3, CTH, CTNNB1, CTNND2, CTNS, CTSG, CTSK, CTSZ, CTTN, CUZD1, CX3CL1, CX3CR1, CXCR1, CXCR5, CYBB, CYC1, CYCS, CYFIP2, CYP11A1, CYP1A2, CYP1B1, CYP2R1, DAB2, DACH1, DAPK3, DAZ1, DBNL, DBT, DCAF13, DCC, DCTN3, DCTN5, DCTPP1, DDHD2, DDOST, DDR2, DEFA6, DENND1A, DERL3, DGKA, DHX29, DIP2A, DIP2B, DIS3L2, DISC1, DISP1, DISP3, DIXDC1, DLG2, DLG3, DLGAP5, DMAP1, DMBX1, DNAAF19, DNAAF4, DNAH11, DNAJB11, DNAJC9, DNASE1L2, DNM3, DOCK1, DOCK11, DPF2, DPH2, DPP10, DRD3, DRD4, DRGX, DSE, DSN1, DTX3L, DUSP16, DUSP19, DUSP22, DUSP4, DUSP8, DVL3, DYNLT3, EAPP, EDA, EDAR, EDN1, EDNRA, EFNA5, EFNB2, EGF, EGFR, EIF2B2, EIF3H, EIF4EBP1, EIF4ENIF1, ELOB, ELP4, ELSPBP1, EMILIN1, EML2, EMP2, EMX1, ENPP4, ENTPD5, EPB41L2, EPHA2, EPHA5, EPHB2, EPRS1, EPS8, ERBIN, ERCC6L, ERCC8, ESF1, ESR1, ETFBKMT, EXOSC4, EXT1, EXT2, EYA4, EZH2, F2, F2R, F2RL1, F3, FA2H, FADD, FAM20A, FANCA, FAS, FAT2, FBLL1, FBN1, FBXO32, FBXW8, FCGRT, FCN2, FER, FERMT1, FES, FFAR2, FGA, FGB, FGF1, FGF11, FGF13, FGF18, FGF19, FGF2, FGF9, FGFR2, FIBP, FLCN, FLG, FLG2, FLNA, FLOT2, FLRT3, FLT1, FMO2, FMR1, FOSL1, FOXA1, FOXF1, FOXM1, FOXN3, FOXO1, FOXO4, FOXP1, FPR2, FRAS1, FREM1, FSHB, FSTL4, FUT4, FXN, FXYD1, FXYD7, FZD5, GABARAP, GABRA1, GABRA3, GABRD, GABRG1, GABRG2, GAL, GALNT4, GAP43, GARS1, GAS6, GATA1, GCG, GCKR, GDI1, GDPD1, GEM, GET3, GHRHR, GHRL, GIMAP7, GK2, GLG1, GLI1, GMNN, GNAI1, GNAI3, GNAL, GNAT3, GNG5, GNPAT, GOLGA3, GP1BA, GP5, GPHN, GPI, GPLD1, GPR139, GPR17, GPR183, GPR20, GPR3, GPR35, GPR37, GPR37L1, GPRC5B, GPX1, GRAMD1A, GRB10, GRHL2, GRIK5, GRIN1, GRIN2B, GRIN2C, GRIN3A, GRM2, GRM5, GRM6, GRM7, GSC, GSK3B, GSN, GSPT1, GSTM1, GSTO1, GSTP1, GTF2H1, GUCY2F, H1-10, H2AC13, H2AC14, H2AC18, H2AC20, H2AC4, H2AZ1, H2BC1, H2BC15, H2BC21, H2BC3, H2BC9, H3C1, H3C2, H3C6, H4C13, H4C14, H4C4, H4C9, H6PD, HACD2, HAO1, HAUS1, HAUS7, HCFC1, HDAC1, HDAC2, HDAC3, HDAC4, HDHD5, HEPACAM, HES1, HEXA, HFE, HGF, HIF1A, HINFP, HIP1, HIPK2, HLA-DPB1, HLA-DRB3, HLA-G, HLX, HMGB1, HNRNPD, HNRNPK, HNRNPU, HOXA13, HOXA9, HOXC4, HPGD, HRC, HRH1, HS2ST1, HSP90AA1, HSP90AB1, HSPA4L, HSPBP1, HTR2B, HTR2C, HTR3D, HTRA2, ICAM1, ID1, ID4, IFIH1, IFNA17, IFNE, IFNL2, IFNW1, IFTAP, IGF1, IGF2BP1, IGFBP4, IKBKB, IL10RA, IL12A, IL12RB2, IL15, IL17D, IL18, IL1RN, IL23A, IL23R, IL31RA, IL34, IL36R, IL4, IL7, ILK, ING4, INHA, INPP1, INPP5D, INSIG2, IPO5, IRAK1, IRAK3, IRF7, IRS1, ISCU, ISL2, ISM1, ITGA2B, ITGAL, ITGAV, ITGB3, ITGB4, JAG1, JAK3, JCHAIN, JMY, JUN, JUNB, JUND, JUP, KANSL3, KASH5, KAT2A, KAT5, KAT8, KATNAL2, KBTBD2, KCNA1, KCNA2, KCNA4, KCNAB1, KCNB1, KCNC1, KCNC3, KCNE2, KCNIP2, KCNK3, KCNU1, KCTD2, KDELR1, KHK, KIF1B, KIF27, KIF3B, KIF5B, KIN, KIT, KL, KLK5, KMT5B, KNDC1, KPNA2, KPNA3, KPNA4, KRAS, KRT33A, KRT71, KRT8, KRTAP10-3, KRTAP10-8, LAMP2, LARP4B, LATS2, LCE1D, LEP, LEPROT, LGALS2, LGALS9, LGALS9B, LHX8, LIG4, LIMS1, LIPG, LMO4, LOXL1, LOXL3, LPAR3, LPIN1, LRFN5, LRP2, LRP4, LRP5, LRP8, LRRTM2, LSM3, LTBR, LUZP1, M6PR, MAB21L4, MAD2L1BP, MAFB, MAG, MAIP1, MAN1B1, MAN2A1, MAP3K14, MAP4K4, MAPK15, MAPK3, MAPK8IP2, MAPK9, MAPKAP1, MAPRE1, MARCHF10, MARK2, MBD4, MBD5, MBLAC1, MCHR1, MCM2, MED1, MED15, MED26, MEF2A, MEF2C, MEF2D, MEGF9, MEIKIN, MET, METTL3, METTL5, MFN2, MGAT4D, MGAT5, MGST2, MGST3, MICALL2, MICU3, MIGA2, MINK1, MLH1, MLLT3, MMAA, MME, MMP1, MMP25, MORC2, MPC2, MRPL33, MRPS30, MSX2, MT-ND3, MT3, MTA1, MTF1, MTF2, MTHFD1L, MTLN, MTM1, MTR, MUC1, MYB, MYBPC3, MYC, MYD88, MYF6, MYH3, MYL6, MYO18A, MYO1E, MYO5C, MYO9A, MYO9B, MYOZ2, N4BP1, NADK2, NAGK, NANOS3, NAPG, NAT10, NBN, NCAPG2, NCF1, NCK2, NCMAP, NDFIP1, NDUFA10, NDUFA13, NDUFA7, NDUFB10, NDUFB4, NDUFB5, NDUFS3, NDUFS6, NEB, NECTIN2, NEDD4L, NEGR1, NEK2, NEURL4, NEUROD2, NF1, NFATC1, NFE2L2, NFKB1, NFKB2, NFKBIA, NFKBIB, NHERF4, NIBAN1, NIBAN2, NIN, NIPAL4, NKX6-3, NLGN1, NLGN2, NLGN3, NONO, NOS1, NOS2, NOS3, NOX1, NPHP4, NPM3, NPNT, NPY, NPY1R, NR1H4, NRCAM, NRG1, NSUN2, NSUN3, NTAN1, NTN3, NTNG2, NUDT2, NUDT8, NUP210, NUP35, NUP37, NXPH4, OFD1, OGFOD2, OPN4, OPRK1, OPRM1, OR10J5, OR13F1, OR2B6, OR4D6, OR4S1, OR52A1, OR52W1, OR5B21, OR5F1, OR6B1, OR6C3, OR8J1, ORC3, ORM1, OSBPL6, OSBPL7, P2RX4, P2RX7, PACSIN3, PAK1, PANX3, PAPLN, PAPPA2, PARD6G, PARK7, PARM1, PARN, PARVA, PATL2, PAX2, PAX8, PBK, PBX3, PCBD1, PCDH10, PCID2, PCK1, PDE6C, PDGFA, PDGFB, PDGFD, PDGFRB, PDIK1L, PDK3, PDLIM4, PDPK1, PDZK1, PEAK1, PER2, PEX16, PF4, PF4V1, PGK2, PGLYRP2, PGM1, PHF23, PHIP, PI15, PIAS4, PIBF1, PIERCE1, PIGL, PIGQ, PIGV, PIK3C2A, PIK3C3, PIK3CG, PIK3R1, PIK3R2, PIK3R3, PIP4K2A, PIP5KL1, PITX3, PIWIL2, PKD1, PKD1L1, PKD1L3, PKIA, PKLR, PKM, PKP2, PLA2G1B, PLA2G2C, PLA2G2F, PLA2R1, PLAU, PLCB1, PLCD4, PLCXD3, PLD4, PLEC, PLEK, PLEKHG3, PLGLB2, PLK1, PLK3, PLXNA3, PLXNB1, PLXNB3, PMPCA, PNLDC1, PNPLA4, PNPLA7, POFUT2, POGLUT1, POLDIP3, POLE, POLE4, POLN, POM121C, PON1, POR, POU2AF1, PPARA, PPARG, PPIA, PPIAL4C, PPM1A, PPP1CA, PPP1R12B, PPP1R1C, PPP1R3E, PPP1R8, PPP2R1A, PPP3CA, PPP3CB, PPP3R2, PPP6R2, PRAMEF6, PRDM16, PRDX2, PRELP, PREX2, PRG2, PRICKLE1, PRKAA1, PRKAA2, PRKACA, PRKACB, PRKAG3, PRKCB, PRKCD, PRKD2, PRKDC, PRKN, PRMT6, PRND, PRNP, PROK1, PRPF19, PRR5, PRR5L, PRRC1, PSEN1, PSMA6, PSMB2, PSMB6, PSMB9, PSMC3, PSMC5, PSMD3, PSMD4, PSME1, PTCH1, PTCRA, PTGDR2, PTGER4, PTGR1, PTGS2, PTP4A3, PTPN11, PTPN6, PTPRA, PTPRF, PTPRK, PTTG2, PURA, PWP1, PYCARD, PYGM, RAB10, RAB11FIP4, RAB12, RAB15, RAB18, RAB25, RAB27B, RAB29, RAB31, RAB3B, RAB7A, RACK1, RAG2, RALB, RANGRF, RAP1A, RAP1B, RAPGEF6, RARG, RASA3, RASGEF1A, RASSF1, RASSF2, RB1, RBL2, RBM22, RBMX, RBPJ, RBPMS, RBX1, RCC2, RCHY1, REC8, RECQL5, RELN, REST, RET, RGMB, RGS2, RGS5, RHBDF1, RHNO1, RHOD, RIC8A, RIPOR2, RLIG1, RNF111, RNF138, RNF14, RNF187, RNF31, ROCK1, ROPN1B, RPA4, RPL10A, RPL13A, RPL36AL, RPL5, RPL8, RPS13, RPS17, RPS21, RPS23, RPS27, RPSA, RRAS, RSF1, RTN4, RTN4RL1, RUFY2, RUNX1, RUNX2, RXFP1, RXFP2, RYR2, S100A9, S100Z, SAMM50, SAP30L, SAR1A, SARDH, SARM1, SASH1, SASS6, SCARB2, SCN2B, SDC4, SDE2, SEC22B, SEC22C, SEC23IP, SEMA3D, SEMA4A, SEPTIN2, SEPTIN6, SEPTIN7, SERPINB4, SETX, SF3A1, SF3A3, SFMBT2, SFRP1, SGCD, SGK1, SGO1, SH3BGRL2, SH3BP4, SHC2, SHH, SHISA6, SHLD1, SIAH1, SIAH2, SIGLEC11, SIRPA, SIRT1, SIRT2, SIRT4, SIRT6, SIX4, SKI, SLAIN2, SLC13A2, SLC15A2, SLC15A4, SLC16A1, SLC16A3, SLC17A8, SLC18A2, SLC1A4, SLC1A6, SLC1A7, SLC22A1, SLC22A12, SLC22A14, SLC22A5, SLC24A1, SLC24A3, SLC24A5, SLC25A12, SLC25A32, SLC25A5, SLC26A11, SLC26A8, SLC2A8, SLC30A8, SLC31A2, SLC35G1, SLC38A1, SLC39A3, SLC44A5, SLC5A2, SLC6A1, SLC6A3, SLC8A2, SLC9A1, SLC9A2, SMAD3, SMAD6, SMAD7, SMARCA2, SMN2, SMYD3, SNAP47, SNAPIN, SNX16, SNX19, SNX33, SNX4, SOAT2, SOCS1, SOD1, SOD2, SOX11, SOX30, SOX4, SP100, SP3, SPAG16, SPAG17, SPAG9, SPAST, SPDL1, SPEF1, SPHK2, SPOCK3, SPRR2F, SPTAN1, SPTB, SPTBN4, SRC, SREBF1, SREBF2, SRGAP2C, SRI, SRMS, SRP54, SRRM2, SRSF5, SRSF9, SSBP1, SSTR4, SSX2IP, ST3GAL5, STAT2, STAT6, STAU2, STEAP2, STK11, STK3, STOX1, STRA8, STRADB, STT3A, STX17, STX4, STXBP1, STXBP3, SULT2B1, SUOX, SUPT16H, SUPV3L1, SURF4, SUV39H1, SUZ12, SVIL, SVOP, SWAP70, SYT1, SYT15, SYT6, SYT9, TAAR9, TACR1, TADA2A, TAF1, TAF9, TAF9B, TARDBP, TASOR, TBC1D17, TBL1XR1, TBX1, TBX19, TBX21, TBX5, TBXA2R, TCEA1, TCHH, TDP2, TEAD4, TELO2, TENT2, TENT4A, TENT4B, TERT, TF, TFEB, TFF2, TGFA, TGFB1, TGFBR3, THADA, THAP1, THEM4, THOC1, THUMPD1, TICAM1, TICAM2, TIMD4, TIMELESS, TIPARP, TJP2, TLCD2, TLN2, TLR9, TMC2, TMED1, TMEM102, TMEM126B, TMEM41B, TMOD1, TMPRSS6, TMSB4X, TNC, TNF, TNFAIP3, TNFRSF10B, TNFRSF11A, TNFRSF13C, TNNI3, TNP2, TNPO2, TOGARAM1, TOMM7, TOP2B, TOR1A, TOX, TP53, TPBG, TPCN1, TPM1, TPTE, TRAPPC5, TREM2, TRIM11, TRIM27, TRIM31, TRIM37, TRIM39, TRIM40, TRIM43, TRIM46, TRIM52, TRIP4, TRMT2A, TRPC3, TRPC5, TRPM1, TRPV1, TRPV4, TSC2, TSEN2, TSHR, TSPOAP1, TTBK1, TTBK2, TTN, TUBA4A, TUBA8, TUBB4B, TUBB6, TWF1, TWSG1, TYMS, TYRO3, TYROBP, UBASH3B, UBE2B, UBE2D1, UBE2I, UBE2K, UBXN6, UCMA, UGT2B4, UHMK1, UMOD, UPP2, UQCRC1, UQCRC2, USF1, USP29, USP33, USP4, USP7, UTP11, VAMP3, VAMP7, VAV1, VCAM1, VDR, VGF, VPS11, VPS41, VPS72, VWC2L, WAPL, WASF2, WDR47, WDTC1, WFDC10B, WLS, WNT11, WNT3, WNT5B, WNT9B, WWP2, XAB2, XBP1, XIRP1, XPC, XPO5, XRCC3, XRRA1, YIPF2, YWHAB, YWHAQ, ZBP1, ZDHHC19, ZFAND2B, ZFP36, ZFP92, ZFYVE16, ZFYVE19, ZFYVE27, ZNF207, ZNF354B, ZNF365, ZNF638, ZNF827, ZNF830, ZNHIT3, ZNRF3, ZP3, ZW10

Column: mmc5.xlsx-h_all_v2022_1_Hs_symbols-Unnamed_131
Genes (1453): AAAS, AACS, ABCB1, ABCC8, ABCG8, ABHD4, ABHD6, ABL1, ABL2, ACADL, ACE2, ACTB, ACTG2, ACTR10, ACVRL1, ADAMTS13, ADAMTS5, ADAR, ADCY4, ADCY6, ADCY8, ADCY9, ADGRA2, ADGRV1, ADISSP, ADK, ADNP, ADNP2, ADORA1, ADPRS, ADRA1A, ADRA2B, ADTRP, AGO2, AGT, AGTR2, AIF1, AKAP6, ALDH1A1, ALDH1A2, ALDH6A1, ALDOA, ALG11, AMH, AMPD1, ANAPC16, ANK3, ANKFN1, ANKRD1, ANO10, ANP32A, ANTKMT, ANXA1, ANXA2, AP4S1, APAF1, APBB1IP, APIP, APOA4, APOB, APOBEC3B, APOC3, APOH, APP, APPL1, APPL2, APTX, ARAF, ARF3, ARFIP1, ARHGAP1, ARHGAP45, ARHGAP8, ARHGEF2, ARID2, ARMC6, ARMH3, ARRDC4, ARV1, ASAH1, ASH1L, ASMT, ASPM, ASTN2, ATF2, ATG12, ATG4B, ATM, ATMIN, ATP10B, ATP11C, ATP1A1, ATP2A1, ATP2B4, ATP5F1C, ATP6V0A4, ATP6V0B, ATP6V0E2, ATP7A, ATXN7, AURKB, AVPR1B, B2M, B4GALT4, BAG4, BAHD1, BAK1, BAX, BBS2, BCAN, BCL11B, BCL6, BCL7C, BCO2, BDKRB2, BDNF, BEX3, BHLHA15, BID, BIRC2, BIRC3, BLOC1S1, BLOC1S2, BMAL1, BMP10, BMP6, BOK, BRAF, BRCA1, BRCA2, BRINP2, BSCL2, BSG, BTC, BTK, BTRC, BUB1B, BUB3, C12orf43, C1GALT1C1, C3AR1, C6orf89, C9orf72, CABCOCO1, CACNA1B, CACNA1G, CACNA2D2, CACNB4, CACNG8, CACTIN, CACUL1, CALR, CAMK1, CAMSAP3, CAPZA2, CARMIL2, CASP3, CASQ2, CAT, CATSPER2, CATSPER3, CATSPERB, CATSPERE, CAV1, CAVIN4, CBL, CBLIF, CBLN1, CCAR2, CCBE1, CCDC78, CCDC88B, CCDC88C, CCL2, CCL22, CCL28, CCL3, CCN3, CCNB3, CCND1, CCR2, CCR5, CCR7, CCT3, CD1E, CD209, CD28, CD36, CD3E, CD40, CD46, CD59, CD84, CDA, CDC6, CDCA8, CDH15, CDH20, CDK1, CDKL3, CDKN1B, CDKN2A, CDON, CEACAM1, CENPN, CENPP, CEP120, CEP290, CERS4, CFAP119, CFAP184, CFHR1, CHD1, CHD1L, CHD3, CHEK1, CHEK2, CHI3L1, CHM, CHMP6, CHRM4, CHRNA3, CIDEA, CIT, CITED1, CKAP2, CKMT2, CLASP2, CLCA1, CLCN4, CLDN10, CLDN11, CLDN19, CLDN23, CLDN9, CLEC16A, CLEC7A, CLIC1, CLIC5, CLINT1, CLN3, CLOCK, CLRN2, CMA1, CMTM3, CMTM6, CMTR1, CNGA3, CNIH2, CNOT2, CNTN1, COL5A1, COL5A3, COL7A1, COMMD1, COPG1, COPG2, CORO1A, COX6B1, COX7A2L, CPD, CPLANE2, CPLX3, CPSF6, CR1, CRADD, CRB1, CRB2, CREBBP, CRH, CRKL, CROT, CRYBA1, CSF1R, CSF2, CSNK2A2, CSRP1, CTBP2, CTNNB1, CTNS, CTSH, CTSL, CTTN, CTU1, CX3CR1, CXADR, CXCL11, CXCL14, CXCL17, CYB5B, CYBB, CYBRD1, CYC1, CYFIP1, CYLC1, CYLD, CYP11B1, CYP11B2, CYP2R1, CYP51A1, CYP7A1, CYP7B1, CYTH2, DAB1, DAB2IP, DAG1, DAZL, DBF4B, DBH, DCST1, DCTD, DCTN1, DDB1, DDI1, DDN, DDX20, DDX39B, DDX3X, DDX5, DEFB1, DEFB103A, DENND1B, DENND5A, DENND6A, DERL2, DGKB, DGKE, DGKI, DGKQ, DHCR24, DHH, DHX36, DIRAS2, DISP2, DKK1, DKK3, DLG1, DMPK, DMRT1, DMTN, DNAAF6, DNAAF8, DNALI1, DNASE1L3, DPP4, DPT, DPYSL2, DRG2, DSCAM, DSP, DTX3L, DUS2, DUSP29, DUSP5, DVL3, DYNC1LI2, DYRK3, E2F8, EAF2, EBF2, EDEM2, EDF1, EDN1, EDN2, EDNRA, EFHB, EFNA1, EGF, EGFLAM, EGLN1, EGR2, EHD3, EHMT2, EIF1AX, EIF2AK1, EIF2B5, EIF4EBP2, EIF5AL1, ELANE, ELF4, ELOB, ELOVL1, ELOVL4, ENPP1, ENSA, ENTPD4, EPB41L1, EPB41L5, EPHA2, EPHA7, EPHB3, EPN3, EPO, ERBB4, ERC2, ERCC1, ERCC4, ERH, ERMN, ERN1, ESPL1, ETFDH, ETS1, ETS2, ETV1, EXOC1, EXOC4, EXPH5, EXT2, EZR, F2, F2RL1, FADS1, FAM110A, FAM209A, FAM3B, FANCD2, FASLG, FBN2, FBXL3, FBXO2, FBXO7, FBXW7, FCGR2B, FCN1, FER, FES, FFAR1, FFAR4, FGB, FGD6, FGF10, FGF12, FGF13, FGF17, FGF2, FGF8, FGFR3, FGG, FGR, FIGLA, FIP1L1, FIS1, FKBP4, FLRT2, FLT3LG, FMO4, FN1, FOXL2, FOXO1, FOXP1, FOXP4, FPR1, FRMD4A, FSD1, FUT5, FXYD1, FYCO1, FZD2, G6PC1, GAA, GABRA4, GABRE, GABRG2, GABRG3, GALNT10, GALNT18, GATA1, GATA3, GATA4, GCC1, GCNT7, GDPD3, GFI1, GHRL, GHSR, GINS1, GIPC1, GJC2, GK5, GLE1, GLI1, GLP1R, GLRA1, GLRX2, GNAI2, GNAO1, GNB3, GNG10, GNL2, GOLGA2, GOSR2, GP1BA, GP5, GP9, GPC1, GPC5, GPD1L, GPER1, GPM6B, GPR15LG, GPR18, GPR21, GPX4, GRB10, GREB1L, GRIA2, GRIK3, GRIN2A, GRIN2B, GRIN2C, GRIN3A, GRIN3B, GRM7, GRN, GSK3B, GSN, GSTM1, GSTM2, GTF2F2, GTPBP4, GUCA1C, GUCY1A1, H2AC14, H2AC19, H2AC25, H2AC6, H2AC8, H2BC10, H2BC13, H2BC14, H2BC21, H2BC3, H2BC7, H2BC9, H3C1, H3C13, H3C4, H4C1, H4C12, H4C13, H4C4, H4C5, HAUS1, HCK, HCN1, HDLBP, HEBP2, HEG1, HELZ2, HEMK2, HES1, HES5, HEXB, HEYL, HGF, HGS, HIBCH, HIF1A, HJV, HLA-A, HLA-DQA1, HLA-DRB4, HMGA1, HMGA2, HMGB1, HMGB2, HMGCS2, HMOX1, HMX3, HNRNPA1, HNRNPC, HNRNPL, HNRNPU, HOXB7, HOXB8, HOXC5, HOXD10, HPGDS, HSD17B12, HSD3B1, HSF1, HSP90B1, HSPA2, HSPB1, HSPD1, HSPG2, HTR2C, HTR7, HYAL3, HYLS1, ID1, IDO1, IFIH1, IFNA21, IFNG, IFNL3, IFT27, IFT54, IGF1, IGF2, IGF2BP3, IGFBP1, IGFBP2, IGSF21, IHO1, IKBKG, IL10, IL12B, IL18R1, IL1A, IL22RA2, IL27RA, IL33, IL4, IL4R, IL6, ILDR2, ILF3, IMPA1, IMPACT, IMPG2, ING1, INHBA, INPP4A, INPP5D, INPP5F, INPP5K, INS, INSIG1, INSR, INTS13, IQGAP2, IQUB, IRF7, IRF8, IRX3, ISY1, ITGA1, ITGAL, ITGAM, ITGB1, ITGB6, ITPKB, IVD, JAK1, JAKMIP1, JAM3, JSRP1, JUN, KAT2B, KAT7, KCNA5, KCNC1, KCNC2, KCND2, KCNE1, KCNH6, KCNIP1, KCNK4, KCNMA1, KCNV1, KDM1A, KDM4D, KDM5A, KDM6A, KDR, KHDC3L, KIF22, KIF23, KIF27, KIF5C, KIFAP3, KISS1, KITLG, KLF10, KLF7, KLHL20, KLHL40, KPNA1, KPNA5, KRT33B, KRT6A, KRTAP10-6, KRTAP10-9, KRTAP12-3, KYNU, LAMP3, LARP1, LBX2, LCE1A, LCE1D, LCP1, LDB1, LDLR, LEF1, LEP, LEPR, LEPROT, LGALS3, LGMN, LIPF, LIPG, LIPI, LMNB2, LNPK, LOC102723407, LOXL2, LPAR4, LRFN4, LRG1, LRGUK, LRP1, LRP2, LRP4, LRRC19, LRRK2, LRRN1, LRRTM2, LTA, LTC4S, LTK, LYN, LYPD8, LYVE1, LZTS2, MAD2L1, MAFA, MAFF, MAN2A1, MAP1LC3C, MAP2K1, MAP3K12, MAPK1, MAPK14, MAPK15, MAPK7, MAPK8, MAPK8IP3, MAPK9, MAPKAP1, MAPRE1, MARCHF5, MARCHF7, MAS1, MBD2, MBTPS2, MCHR1, MCOLN2, MCPH1, MCTP2, MED1, MED17, MED27, MEF2C, MEIS1, MEN1, MEPE, MESP2, MFHAS1, MGAM, MGAT4A, MIA3, MICAL3, MICALL1, MICOS13, MIF, MIMS2, MISP, MLST8, MLXIPL, MMP14, MMP17, MMP2, MMP20, MMP7, MMRN2, MPO, MPP2, MPZ, MR1, MRAP2, MRGBP, MRM3, MRPL44, MRPL55, MRRF, MSH4, MSX2, MT-ND4, MTCL2, MTLN, MTNR1B, MTOR, MTPN, MTRF1, MTX1, MUC2, MVB12B, MYD88, MYF5, MYH10, MYH6, MYL2, MYO10, MYO1B, MYO5C, MYOD1, MZB1, NAA16, NAAA, NANOS2, NAXE, NBAS, NBR1, NCF4, NCKAP1L, NCOA5, NCSTN, NDUFA12, NDUFA9, NDUFAB1, NDUFB5, NDUFB6, NDUFC1, NDUFS8, NDUFV2, NEDD9, NEFL, NEK3, NEK7, NEU4, NF1, NF2, NFAM1, NFATC4, NFKBIL1, NGEF, NGFR, NHEJ1, NHERF4, NHLRC1, NIBAN2, NIPAL1, NISCH, NKD2, NKX2-3, NLGN4Y, NLRC3, NLRC5, NLRP1, NLRP3, NOD2, NOG, NOL3, NOP58, NOS3, NOX5, NPFFR2, NPM2, NPPA, NPY, NPY2R, NR1D1, NR2F2, NRAS, NSL1, NTRK1, NUBP1, NUP42, NUPR1, NXPH3, NXT1, NXT2, OAS1, OCIAD2, OCSTAMP, OFD1, OGFOD3, OLFM3, OLIG3, OPN3, OR10J5, OR1J4, OR1L8, OR2F2, OR2T6, OR4D11, OR4D2, OR4X1, OR56A4, OR5A2, OR5AP2, OR8U3, ORAI1, OSBP, OSBPL7, OSBPL8, OSGEP, OSM, OSR1, OTUB1, P2RX1, PAFAH1B1, PARD6B, PARK7, PAX5, PAX8, PAXIP1, PBRM1, PCDHB16, PCF11, PCIF1, PCNA, PCOLCE, PCSK9, PDCD1, PDE6D, PDGFA, PDGFB, PDGFRA, PDGFRB, PDZD2, PELI1, PELI3, PER1, PF4, PFDN1, PFKFB3, PFN3, PFN4, PGF, PGLYRP3, PGM1, PGM3, PGM5, PGS1, PHACTR1, PHB2, PHF1, PIEZO1, PIGB, PIK3C2B, PIK3CA, PIK3CD, PIK3R4, PIK3R6, PIM1, PIR, PKD1, PKD2L1, PKIA, PKIG, PKMYT1, PKN1, PKP1, PLA2G7, PLAAT3, PLAU, PLAUR, PLEKHA4, PLEKHF1, PLEKHM1, PLG, PLGLB1, PLK3, PLP1, PLS1, PLXNB2, PLXNB3, PMEPA1, PODXL, POLB, POLE, POLE2, POLE3, POLG2, POM121C, POMC, POMT2, PON3, POP7, POR, PPARGC1A, PPIA, PPIB, PPP1R1B, PPP1R26, PPP1R27, PPP2CA, PPP2R1A, PPP3CA, PPP3CB, PPP3CC, PPP6R1, PRAME, PRCP, PRDM14, PRDX1, PRDX2, PRELID1, PRELID2, PREX1, PRKAA2, PRKAG2, PRKCE, PRKD1, PRKD2, PRKG1, PRL, PRLH, PRNP, PROX1, PRP4K, PRPF19, PRR5L, PSD, PSEN1, PSMA1, PSMA3, PSMA5, PSMA8, PSMB4, PSMB6, PSMD12, PSMD4, PSME1, PSME2, PSME3, PSPC1, PTEN, PTGER4, PTGS2, PTK2B, PTPN11, PTPN23, PTPN9, PTPRD, PTPRM, PTPRS, PTPRT, PTTG1, PVR, PXN, PYCARD, PYCR1, PYGO2, PYHIN1, RAB10, RAB12, RAB15, RAB20, RAB21, RAB39B, RAB5A, RAC1, RAC3, RAD21, RAD54L, RAF1, RAI14, RAN, RAP1A, RARA, RARG, RB1, RB1CC1, RBFOX2, RBKS, RBL2, RBM20, RBMY1F, RBSN, RC3H1, RCOR1, RDH16, RETN, RGL2, RGS20, RGS5, RGS7, RHOA, RHOBTB3, RHOH, RICTOR, RILP, RIPK3, RIT2, RMI1, RNASE11, RND2, RNF167, RNF2, RNF207, RNF6, ROBO1, ROBO2, ROR1, RPIA, RPL11, RPL37, RPS14, RPS17, RPS19, RPS24, RPS25, RPS27A, RPS27L, RPS3, RPS6, RPS6KA4, RPS7, RRAD, RREB1, RRP12, RSAD2, RTN4RL1, RTP1, RXFP1, RYR3, S100A11, SARAF, SARM1, SATB2, SBDS, SCFD1, SCN3A, SCP2, SCRN3, SCT, SCYL2, SDC1, SEC13, SEC31A, SELENOP, SEMA4A, SEMA4C, SEMA4G, SEMG1, SENP3, SEPTIN5, SEPTIN6, SERINC1, SERPINA1, SERTAD1, SETD3, SETDB1, SETX, SF3B1, SFN, SFRP1, SFRP2, SFXN3, SGCE, SH3BGRL, SH3BP4, SH3KBP1, SHB, SHC1, SHOX2, SHROOM1, SIDT2, SIK1, SIN3A, SIPA1L3, SIRT1, SIRT6, SIRT7, SKAP1, SKI, SKIL, SLA, SLC10A6, SLC10A7, SLC12A2, SLC12A5, SLC16A10, SLC16A6, SLC16A8, SLC1A1, SLC1A5, SLC1A7, SLC20A1, SLC23A2, SLC25A12, SLC25A28, SLC25A32, SLC25A6, SLC26A8, SLC27A1, SLC29A1, SLC2A2, SLC35B3, SLC35D1, SLC36A1, SLC37A1, SLC40A1, SLC46A2, SLC4A8, SLC5A12, SLC5A6, SLC6A3, SLC6A6, SLC7A11, SLC7A5, SLC8A1, SLC9A2, SLC9A3, SLC9B1, SLC9C2, SLFN11, SLITRK4, SLX1B, SMAD4, SMAD7, SMARCA4, SMG1, SMPD3, SND1, SNW1, SNX12, SNX4, SNX9, SOCS5, SOD1, SOD2, SP1, SP100, SP7, SPAG6, SPART, SPAST, SPATA7, SPDL1, SPG7, SPHK1, SPOCK2, SPRED3, SPRR1A, SPTBN1, SPTSSB, SQLE, SRD5A1, SRF, SRI, SRSF6, SSTR4, SSTR5, ST3GAL4, ST7L, STAC, STAM2, STAP1, STAR, STAT3, STK3, STK4, STOML2, STRADA, STT3B, STX11, STX17, STX4, STXBP2, STXBP4, SULF1, SUPT6H, SYBU, SYK, SYNE2, SYNJ2BP, SYNPO2, SYT1, SYT2, SYT4, TAB2, TACSTD2, TAF9B, TAFA3, TAFAZZIN, TAPT1, TARBP1, TARDBP, TARS1, TASOR, TBC1D13, TBC1D14, TBC1D32, TBK1, TBL1X, TBX3, TBXAS1, TCAF2, TCAP, TCIM, TDRD7, TECPR1, TENT2, TERB1, TERT, TESC, TESPA1, TFAM, TFAP2C, TFDP2, TFF3, TFIP11, TGFA, TGFB2, TH, THEM5, TICAM1, TIGIT, TIMP1, TIPIN, TLN2, TLR10, TLR4, TM7SF2, TMBIM6, TMED2, TMEM106A, TMEM108, TMEM14B, TMEM237, TMEM59L, TMEM9, TMOD4, TMSB4X, TNF, TNFAIP3, TNFRSF10A, TNFRSF1A, TNFRSF21, TNNC1, TNNI3K, TNNT1, TP53, TP53BP1, TP63, TPR, TRAF4, TRAM2, TREM2, TRERF1, TREX1, TRIM11, TRIM17, TRIM32, TRIM36, TRIM37, TRIM6, TRIM68, TRIM8, TRIM9, TRPA1, TRPM2, TRPM7, TRPV5, TRUB2, TSC2, TSPYL4, TTC36, TTL, TTLL1, TUBA3D, TUBA4B, TUBB, TUBB4A, TUBB8, TUBG1, TUBGCP6, TWIST1, TXK, U2AF1, U2AF2, UBAC1, UBB, UBE2B, UBE2C, UBE2D3, UBE2N, UBE2U, UBP1, UBR3, UBXN1, UCP1, UGCG, UGT1A9, UGT2B7, UQCC2, UQCRC1, UQCRC2, USF2, USP1, USP27X, USP34, USP49, VAC14, VAV1, VCL, VCP, VDAC1, VEGFA, VGLL1, VMP1, VNN1, VPS13C, VPS41, WBP2NL, WDR1, WDR83, WFDC13, WNK4, WNT3A, WNT4, WNT5A, WNT7A, WRN, WRNIP1, WT1, XCL1, XCR1, XPNPEP3, XPO1, XRCC3, XRCC5, YTHDC1, YWHAZ, ZBTB16, ZBTB7A, ZC3H12A, ZC3HAV1, ZCWPW1, ZDHHC9, ZFAND2A, ZFPM1, ZHX2, ZIC3, ZMIZ1, ZNF335, ZNF358, ZNF385A, ZNF622, ZNF658, ZNF684, ZNF703, ZNF749, ZNHIT6, ZP4, ZPR1, ZW10, ZYG11A
